Gene lists read by software from the paper's tables and supplementary files (Rummagene). Names were converted to human gene symbols, whatever the organism studied; row order is not kept.

Genes (665): AAK1, ABL1, ABL2, ACVR1, ACVR1B, ACVR1C, ACVR2A, ACVR2B, ACVRL1, ADCK1, ADCK2, ADCK5, ADK, ADPGK, AGK, AK1, AK2, AK3, AK5, AK7, AKT1, AKT2, AKT3, ALDH18A1, ALK, ALPK2, ALPK3, AMHR2, ANKK1, ARAF, ATM, ATP23, ATR, AURKA, AURKB, AURKC, AXL, BCKDK, BCR, BLK, BMP2K, BMPR1A, BMPR1B, BMPR2, BMX, BRAF, BRD2, BRD3, BRD4, BRDT, BRSK2, BTK, BUB1, BUB1B, CALM1, CALM2, CALM3, CAMK1, CAMK1D, CAMK1G, CAMK2A, CAMK2B, CAMK2D, CAMK2G, CAMK4, CAMKK1, CAMKK2, CASK, CDADC1, CDC42BPA, CDC42BPB, CDC42BPG, CDC7, CDK10, CDK11A, CDK11B, CDK12, CDK13, CDK14, CDK15, CDK16, CDK17, CDK18, CDK2, CDK20, CDK3, CDK4, CDK5, CDK5R1, CDK5R2, CDK6, CDK7, CDK8, CDK9, CDKL1, CDKL2, CDKL3, CDKL4, CDKL5, CDKN1A, CDKN1B, CDKN1C, CDKN2B, CDKN2C, CDKN2D, CERK, CERT1, CHEK1, CHEK2, CHKA, CHKB, CHUK, CIB2, CILK1, CIT, CKB, CKM, CKMT1B, CKMT2, CKS1B, CKS2, CLK1, CLK2, CLK3, CLK4, CMPK1, COASY, COMMD3, COQ8B, CPNE3, CRIM1, CRKL, CSF1R, CSK, CSNK1A1, CSNK1A1L, CSNK1D, CSNK1E, CSNK1G1, CSNK1G2, CSNK1G3, CSNK2A1, CSNK2A2, CSNK2B, DAPK1, DAPK2, DAPK3, DCK, DCLK1, DDR1, DDR2, DGKA, DGKB, DGKD, DGKG, DGKH, DGKI, DGKK, DGKQ, DGUOK, DLG1, DLG2, DLG3, DLG4, DMPK, DTYMK, DUSP21, DYRK1A, DYRK1B, DYRK2, DYRK3, DYRK4, EEF2K, EFNA3, EFNA4, EFNA5, EFNB3, EGFR, EIF2AK1, EIF2AK2, EIF2AK3, EIF2AK4, ELP1, EPHA1, EPHA10, EPHA2, EPHA3, EPHA4, EPHA5, EPHA6, EPHA7, EPHA8, EPHB1, EPHB2, EPHB3, EPHB4, EPHB6, ERBB2, ERBB3, ERBB4, ERN1, ERN2, ETNK1, EXOSC10, FASTK, FCSK, FER, FES, FGFR1, FGFR2, FGFR3, FGFR4, FGFRL1, FGR, FLT1, FLT3, FLT4, FN3K, FN3KRP, FRK, FXN, FYN, GAK, GALK1, GALK2, GCK, GK, GK2, GNE, GOLGA5, GRK1, GRK2, GRK3, GRK4, GRK5, GRK6, GRK7, GSK3A, GSK3B, GTF2H1, GUCY2C, GUCY2D, GUCY2F, GUK1, HASPIN, HCK, HIPK1, HIPK2, HIPK3, HIPK4, HK1, HK2, HK3, HSPB8, HUNK, HUS1, IGF1R, IGF2R, IKBKB, IKBKE, IKBKG, ILK, INSR, INSRR, IP6K1, IP6K2, IP6K3, IPMK, IRAK1, IRAK2, IRAK3, IRAK4, ITK, ITPK1, ITPKA, ITPKB, ITPKC, JAK1, JAK2, JAK3, KALRN, KCNH2, KCNH8, KDR, KHK, KIT, KSR1, KSR2, LATS1, LATS2, LCK, LIMK1, LIMK2, LMTK1, LMTK2, LMTK3, LRRK1, LRRK2, LTK, LYN, MAGI1, MAGI3, MAK, MAP2K1, MAP2K2, MAP2K3, MAP2K4, MAP2K5, MAP2K6, MAP2K7, MAP3K1, MAP3K10, MAP3K11, MAP3K12, MAP3K13, MAP3K14, MAP3K15, MAP3K2, MAP3K20, MAP3K3, MAP3K4, MAP3K5, MAP3K6, MAP3K7, MAP3K8, MAP3K9, MAP4K1, MAP4K2, MAP4K3, MAP4K4, MAP4K5, MAPK1, MAPK10, MAPK11, MAPK12, MAPK13, MAPK14, MAPK15, MAPK3, MAPK4, MAPK6, MAPK7, MAPK8, MAPK9, MAPKAPK2, MAPKAPK3, MAPKAPK5, MARK1, MARK2, MARK3, MARK4, MAST2, MAST3, MAST4, MASTL, MATK, MELK, MERTK, MET, MINK1, MKNK1, MKNK2, MOS, MPP1, MPP2, MPP3, MST1R, MTOR, MUSK, MVK, MYLK, MYLK2, MYO3A, MYO3B, N4BP2, NAGK, NEK1, NEK11, NEK2, NEK3, NEK4, NEK5, NEK6, NEK7, NEK8, NEK9, NLK, NME1, NME2, NME3, NME4, NME5, NME6, NME7, NPR2, NRBP1, NRBP2, NRK, NTRK1, NTRK2, NTRK3, NUAK1, NUAK2, NUCKS1, NUP62, OSR1, PACSIN1, PAK1, PAK2, PAK3, PAK4, PAK5, PAK6, PANK1, PANK2, PANK3, PANK4, PAPSS1, PAPSS2, PASK, PBK, PCK1, PCK2, PDGFRA, PDGFRB, PDGFRL, PDIK1L, PDK1, PDK2, PDK3, PDK4, PDPK1, PDXK, PFKFB1, PFKFB2, PFKFB3, PFKFB4, PFKL, PFKM, PFKP, PGK1, PGK2, PHKA1, PHKA2, PHKB, PHKG1, PHKG2, PI4K2A, PI4K2B, PI4KA, PI4KB, PIK3C2A, PIK3C2B, PIK3C2G, PIK3C3, PIK3CA, PIK3CB, PIK3CD, PIK3CG, PIK3R1, PIK3R2, PIK3R3, PIK3R4, PIK3R5, PIKFYVE, PIM1, PIM2, PIM3, PINK1, PIP4K2A, PIP4K2B, PIP4K2C, PIP5K1A, PIP5K1B, PIP5K1C, PIP5KL1, PKIA, PKIB, PKLR, PKM, PKMYT1, PKN1, PKN2, PKN3, PLK1, PLK2, PLK3, PLK4, PMVK, PNCK, PNKP, PRKAA1, PRKAA2, PRKAB1, PRKAB2, PRKACA, PRKACB, PRKACG, PRKAG1, PRKAG2, PRKAG3, PRKAR1A, PRKAR1B, PRKAR2A, PRKAR2B, PRKCA, PRKCB, PRKCD, PRKCE, PRKCG, PRKCH, PRKCI, PRKCQ, PRKCSH, PRKCZ, PRKD1, PRKD2, PRKD3, PRKDC, PRKG1, PRKG2, PRKX, PRP4K, PRPS1, PRPS1L1, PRPS2, PSKH1, PSKH2, PTK2, PTK2B, PTK6, PTK7, PXK, RAF1, RBKS, RELA, RET, RFK, RIOK1, RIOK2, RIOK3, RIPK1, RIPK2, RIPK3, RIPK4, RNASEL, ROCK1, ROCK2, ROR1, ROR2, ROS1, RPS6KA1, RPS6KA2, RPS6KA3, RPS6KA4, RPS6KA5, RPS6KA6, RPS6KB1, RPS6KB2, RPS6KC1, RPS6KL1, RYK, SBK1, SCYL1, SCYL3, SGK1, SGK2, SGK3, SHPK, SIK2, SKAP1, SLK, SMG1, SNRK, SPEG, SPHK1, SPHK2, SRC, SRMS, SRP72, SRPK1, SRPK2, SRPK3, STK10, STK11, STK16, STK17A, STK17B, STK24, STK25, STK3, STK31, STK32A, STK32B, STK32C, STK33, STK35, STK36, STK38, STK38L, STK39, STK4, STRADA, STRADB, STYK1, SYK, TAB1, TAF1, TAF1L, TAOK3, TBK1, TEC, TEK, TESK1, TESK2, TEX14, TGFBR1, TGFBR2, TGFBR3, THNSL1, TJP2, TK2, TLK1, TLK2, TNIK, TNK1, TNK2, TNNI3K, TP53RK, TPK1, TRIB1, TRIB2, TRIB3, TRIO, TRPM6, TRPM7, TSKS, TSSK2, TSSK3, TSSK6, TTBK1, TTBK2, TTK, TWF1, TWF2, TYK2, TYRO3, UCK1, UCKL1, UHMK1, ULK1, ULK2, ULK4, VRK1, VRK2, VRK3, WEE1, WHR1, WNK1, WNK2, WNK3, WNK4, XYLB, YES1, ZAP70
Column: elife-69521-fig5-data3.xlsx-5C-Unnamed_0; elife-69521-supp7.xlsx-Sheet1-Unnamed_0
Caption: Tables for Figure 5C

Genes (1918): AAAS, AAK1, ABCC1, ABCC3, ABCC4, ABCC5, ABCF1, ABI1, ABI2, ABL2, ABLIM1, ABRAXAS1, ACBD3, ACIN1, ACKR3, ACLY, ACSL4, ACSS2, ACTL6A, ACTN1, ADAM17, ADAM22, ADAM9, ADAR, ADAT1, ADCY6, ADCY9, ADD1, ADD3, ADGRG1, ADGRL2, ADNP, ADSL, AFAP1, AFDN, AFF1, AFF4, AGAP3, AGFG1, AGPS, AHCTF1, AHDC1, AHNAK, AHNAK2, AIFM1, AJM1, AJUBA, AKAP1, AKAP12, AKAP13, AKAP17A, AKT1S1, ALDOA, ALG3, ALKBH5, AMOTL2, AMPD2, ANAPC10, ANK2, ANK3, ANKHD1, ANKIB1, ANKRD11, ANKRD17, ANKRD54, ANKZF1, ANLN, ANO6, ANP32A, ANTXR1, ANXA1, AP3D1, APBA1, APBB2, APC, API5, APTX, ARB2A, AREL1, ARFGAP1, ARFGEF1, ARFGEF2, ARFIP1, ARGLU1, ARHGAP17, ARHGAP21, ARHGAP23, ARHGAP29, ARHGAP32, ARHGAP35, ARHGAP39, ARHGAP5, ARHGEF11, ARHGEF12, ARHGEF16, ARHGEF17, ARHGEF2, ARHGEF26, ARHGEF40, ARHGEF5, ARID1A, ARID1B, ARID4A, ARID4B, ARID5B, ARK2N, ARL6IP4, ARMCX3, ARNT, ASAP1, ASH1L, ASPH, ASPSCR1, ATAD1, ATAD2, ATAD3A, ATF2, ATF7, ATF7IP, ATG9A, ATL1, ATL2, ATL3, ATN1, ATP11C, ATP13A3, ATP2A2, ATP2B1, ATP2B4, ATP5F1B, ATP7A, ATP8A1, ATRIP, ATRX, ATXN1, ATXN1L, ATXN2, ATXN2L, ATXN7L2, BABAM1, BACC1, BACH1, BAD, BAG3, BAG6, BAHD1, BAIAP2, BAIAP2L1, BANF1, BAP1, BASP1, BAZ1A, BAZ1B, BAZ2A, BBX, BCAM, BCAP31, BCKDHA, BCKDK, BCL2L12, BCL2L13, BCL6, BCL7C, BCL9, BCL9L, BCLAF1, BCLAF3, BCOR, BCR, BET1, BET1L, BICC1, BICD2, BICRA, BICRAL, BIN1, BLTP1, BMS1, BNIP3, BNIP3L, BOD1L1, BORCS6, BPTF, BRD1, BRD2, BRD3, BRD4, BRD9, BRF1, BRWD1, BRWD3, BUB3, BUD13, C12orf43, C14orf93, C19orf47, C1orf116, C1orf226, C1orf35, C1orf52, C2CD2L, C2CD5, C9orf78, CA13, CACTIN, CALD1, CALU, CAMK2D, CANX, CAP1, CAP2, CARHSP1, CASC3, CASK, CASKIN2, CAST, CAV1, CAV2, CAVIN1, CAVIN2, CBARP, CBFA2T2, CBX3, CBX4, CBX5, CBX6, CBX8, CCAR2, CCDC137, CCDC149, CCDC167, CCDC28B, CCDC6, CCDC8, CCDC81, CCDC85A, CCDC86, CCDC9, CCDC97, CCDC9B, CCM2, CCNK, CCNL1, CCNL2, CCNT2, CCNY, CCNYL1, CCSAP, CD22, CD274, CD276, CD2AP, CD2BP2, CD44, CDC23, CDC42BPB, CDC42EP1, CDC42EP3, CDC42EP4, CDC5L, CDCA2, CDCA3, CDCA5, CDH11, CDH6, CDK1, CDK10, CDK11A, CDK11B, CDK12, CDK13, CDK7, CDK9, CDKN1A, CDKN1B, CDKN3, CDR2, CDS2, CDYL, CELF1, CELSR2, CEND1, CENPA, CENPB, CENPC, CENPF, CENPI, CEP128, CEP135, CEP152, CEP170, CEP170B, CEP68, CFL1, CFL2, CGN, CGNL1, CHAF1B, CHAMP1, CHCHD3, CHCHD6, CHD1, CHD2, CHD3, CHD4, CHD8, CHEK2, CHFR, CHLSN, CHM, CHP1, CHTF18, CIAPIN1, CIC, CIRBP, CIT, CKAP4, CLASP1, CLASRP, CLCC1, CLCN7, CLDN12, CLDN23, CLEC16A, CLINT1, CLIP2, CLK3, CLMB, CLN3, CLN6, CLSPN, CMTR1, CNNM3, CNOT12, CNOT2, CNOT3, CNST, COIL, COPA, COPB2, COPE, CPD, CPEB2, CPSF1, CPSF6, CPSF7, CRACDL, CRAT, CREB1, CREBBP, CRIP2, CROCC, CRTC2, CRTC3, CSNK1D, CSNK1E, CSNK2B, CSRP1, CSTF2, CSTF2T, CSTF3, CTNNA1, CTNNB1, CTNND1, CTNND2, CTPS1, CTR9, CTTN, CTTNBP2, CTTNBP2NL, CUL4A, CUL4B, CUL7, CUX1, CWC22, CWC25, CWF19L2, CX3CL1, CXADR, CXXC1, CXXC5, CYB5B, CYBRD1, DAB2IP, DAP, DAPK1, DAXX, DBN1, DBP, DCAF1, DCAF10, DCAF5, DCBLD2, DCP1A, DCP1B, DDA1, DDB2, DDX1, DDX17, DDX20, DDX21, DDX23, DDX24, DDX3X, DDX41, DDX42, DDX50, DDX51, DDX54, DEK, DENND1C, DENND2B, DENND4A, DEPDC5, DEPTOR, DFFA, DGCR8, DHX16, DHX57, DHX8, DHX9, DIDO1, DISP2, DKC1, DLG1, DLG5, DLX2, DMRT3, DNAJA1, DNAJB6, DNAJC5, DNMT1, DNMT3A, DNTTIP1, DNTTIP2, DOCK4, DOCK6, DOCK7, DOCK9, DOT1L, DPF2, DPM1, DRAM2, DROSHA, DSN1, DSTN, DSTYK, DTD1, DTNA, DTX3L, DUS3L, DVL3, DYNC1H1, EBAG9, ECE1, EDC3, EDC4, EEF1D, EEF1G, EEF2, EFHD2, EFR3A, EGFR, EHBP1, EHD2, EI24, EIF2A, EIF2AK3, EIF2AK4, EIF2S2, EIF3A, EIF3B, EIF3E, EIF3F, EIF3G, EIF4A3, EIF4B, EIF4EBP1, EIF4EBP2, EIF4ENIF1, EIF4G1, EIF4G2, EIF4G3, EIF5B, ELAVL1, ELF4, ELFN2, ELK3, ELL, ELL2, ELOA, EMC4, EMD, EML4, EMSY, ENAH, ENSA, ENTREP1, EP300, EP400, EPB41, EPB41L1, EPB41L2, EPB41L3, EPB41L4A, EPB41L5, EPHA2, EPN1, EPN2, EPPK1, EPRS1, EPS15L1, EPS8, EPS8L2, ERBB2, ERBIN, ERC1, ERCC5, ERCC6, ESF1, ESYT1, ESYT2, ETFA, ETV6, EVA1A, EVA1B, EVPL, EXOC1, EXOSC5, EYA4, F11R, F2R, FAM120A, FAM169A, FAM171A1, FAM193A, FAM234A, FAM76B, FARP1, FAT1, FAT4, FBL, FBRS, FBXL19, FBXL2, FBXL20, FBXO28, FBXO38, FCHO2, FDX1, FGF2, FHOD1, FIP1L1, FKBP15, FKBP3, FKBP4, FKBP5, FLII, FLNA, FLNB, FLNC, FLVCR1, FLYWCH2, FMNL2, FNBP1L, FNBP4, FNDC3B, FOSL2, FOXE1, FOXJ2, FOXK1, FOXK2, FOXN3, FRMD6, FRS2, FUBP1, FXR1, FXR2, FYTTD1, FZD6, G3BP1, G3BP2, GAPDH, GAS2L1, GATA5, GATAD2A, GATAD2B, GBF1, GDAP1, GFPT1, GIGYF2, GJA1, GLYR1, GMPS, GNG12, GNL3L, GOLGB1, GOLPH3, GON4L, GORASP1, GORASP2, GPALPP1, GPANK1, GPATCH4, GPATCH8, GPBP1, GPRC5A, GPRC5B, GPRC5C, GPRIN1, GPS1, GRAMD1A, GRAMD2B, GSE1, GTF2I, GTF2IRD1, GTF3C1, GTF3C2, GTF3C3, GTF3C4, H1-10, H1-2, H1-4, H1-5, H4C1, HABP4, HACD3, HARS2, HCFC1, HDAC1, HDAC2, HDAC4, HDGF, HDGFL2, HDIP1, HDLBP, HELZ, HELZ2, HERC2, HERPUD2, HEXIM2, HIC1, HIRIP3, HIVEP3, HMG20A, HMGA1, HMGA2, HMGN1, HMGXB4, HNRNPA0, HNRNPA1, HNRNPA2B1, HNRNPA3, HNRNPC, HNRNPD, HNRNPF, HNRNPH3, HNRNPK, HNRNPL, HNRNPLL, HNRNPM, HNRNPU, HNRNPUL1, HNRNPUL2, HOXB4, HP1BP3, HSD17B4, HSF1, HSPA8, HSPA9, HSPB1, HSPB2, HSPD1, HSPH1, HTATSF1, HTT, HUWE1, IARS1, ICE1, ID3, IFI16, IFIT1, IFNAR1, IGF1R, IGF2R, IGFBP5, IGSF3, IGSF9B, IKZF2, IL1RAP, IL6ST, ILDR2, ILF3, ILKAP, IMMT, INCENP, INF2, ING5, INO80B, INO80C, INPP5E, INSRR, INTS1, INTS10, INTS12, INTS3, INTS4, INTS5, IRF2BP1, IRF2BP2, IRF2BPL, IRS2, ITGA3, ITGA4, ITGAV, ITPR1, ITPR3, ITPRID2, ITSN1, ITSN2, IWS1, JADE1, JADE3, JAG2, JCAD, JMJD1C, JPT1, JUP, KALRN, KANK2, KANSL1, KAT7, KCNH2, KCNJ16, KDM1A, KDM1B, KDM2A, KDM2B, KDM3A, KDM3B, KDM5A, KDM5B, KDM5C, KHDRBS1, KHSRP, KIAA0319L, KIAA1143, KIAA1217, KIAA1671, KIDINS220, KIF13A, KIF17, KIF1A, KIF20A, KIF23, KIRREL1, KLC1, KLC2, KLF13, KLF3, KLHL36, KMT2A, KMT2C, KMT2E, KNOP1, KPNA2, KPNA6, KRABD3, KRI1, KRIT1, KRR1, KRT18, KTN1, L3MBTL3, LAMTOR1, LARP1, LARP4, LARP4B, LARP7, LAS1L, LASP1, LAYN, LBR, LCOR, LDB1, LEMD2, LEO1, LGALS1, LIAT1, LIG1, LIG3, LIMA1, LIMCH1, LIN37, LIN54, LMNA, LMNB1, LMNB2, LMO7, LMOD1, LNPEP, LRATD2, LRCH3, LRCH4, LRP4, LRRC1, LRRC41, LRRC4B, LRRC8A, LRRFIP2, LRWD1, LSM14A, LSR, LUC7L, LUC7L2, LUC7L3, LUZP1, LYN, LYSMD3, LYST, LZTS1, LZTS2, MACF1, MACO1, MACROH2A1, MAGI1, MAGI3, MAML1, MAP1A, MAP1B, MAP1S, MAP2, MAP2K2, MAP3K1, MAP3K20, MAP4, MAP4K4, MAP4K5, MAP7D1, MAP7D3, MAPK14, MARCKS, MARCKSL1, MARF1, MARK2, MARK3, MARVELD2, MATR3, MAVS, MBD1, MBD3, MBOAT7, MCCC1, MCM2, MCM3, MCM3AP, MCM4, MCMBP, MCOLN1, MCRIP1, MCRIP2, MDC1, MDFIC, MDH1, MDN1, MEAF6, MECP2, MED1, MED13, MED13L, MED15, MED19, MED24, MEF2A, MEF2D, MEPCE, MET, METTL14, METTL16, MFF, MGA, MGMT, MIA2, MIA3, MIB1, MIB2, MICAL1, MICAL2, MICAL3, MICALL1, MICALL2, MID1, MIDEAS, MIEF1, MIIP, MINK1, MIOS, MKI67, MLF2, MLLT1, MLLT6, MME, MMRN2, MNAT1, MORC2, MOV10L1, MPDZ, MPHOSPH8, MPRIP, MPZL1, MRC2, MRGBP, MSANTD2, MSANTD3, MSL1, MSL2, MSL3, MTA1, MTA2, MTA3, MTCH1, MTCL2, MTDH, MTFR1L, MTMR14, MTMR2, MTMR3, MTOR, MTX3, MVD, MXRA7, MXRA8, MYADM, MYBBP1A, MYC, MYCBP2, MYEF2, MYH14, MYH9, MYO18A, MYO1C, MYO5A, MYO9B, MYOF, MYPOP, N4BP1, NAA38, NAB1, NAB2, NACAD, NANS, NASP, NAV2, NBN, NCAM1, NCAPH2, NCBP1, NCBP3, NCOA1, NCOA2, NCOA3, NCOA5, NCOA6, NCOR1, NCOR2, NDC1, NDUFAF8, NECAP2, NEDD4, NEK1, NEK9, NELFA, NELFB, NELFE, NEO1, NES, NEXN, NF2, NFAT5, NFATC2IP, NFIA, NFIB, NFIC, NFIL3, NFRKB, NFXL1, NFYA, NHERF1, NHSL2, NHSL3, NIBAN1, NIBAN2, NIPBL, NISCH, NKAP, NKTR, NKX2-1, NMD3, NMNAT1, NOC2L, NOL4L, NOLC1, NOMO1, NONO, NOP2, NOP56, NOP58, NOP9, NOVA1, NPAT, NPDC1, NPM1, NPY1R, NR2C2, NR3C2, NRBP1, NRDC, NRIP1, NRK, NSFL1C, NSMCE3, NSRP1, NSUN2, NSUN4, NUCKS1, NUCLEOLIN, NUFIP2, NUMA1, NUMB, NUMBL, NUP107, NUP153, NUP155, NUP160, NUP188, NUP205, NUP210, NUP214, NUP35, NUP88, NUP93, NUP98, NXF1, OBSL1, OCIAD1, OCIAD2, OGFR, ORAI2, OSBP, OSBPL10, OSBPL11, OSBPL3, OSBPL5, OSTM1, OTUD5, OTUD7B, PABIR1, PABIR2, PABPN1, PAFAH1B2, PAICS, PAK2, PAK4, PALLD, PALM, PALM2AKAP2, PALM3, PARD3, PARD3B, PARD6B, PARN, PARP1, PARP2, PARVA, PAX8, PAXBP1, PAXX, PBRM1, PBX2, PBXIP1, PCBP1, PCBP2, PCDH18, PCDH7, PCDHGC3, PCF11, PCIF1, PCK2, PCM1, PCNX3, PCYT1A, PDAP1, PDCD11, PDCD4, PDCD5, PDE8A, PDHA1, PDLIM1, PDLIM2, PDLIM3, PDLIM4, PDLIM5, PDLIM7, PDS5A, PDS5B, PDZD8, PEA15, PEAK1, PELP1, PEX1, PEX10, PEX14, PFKFB2, PGAM5, PGK1, PGM1, PGM2, PGM2L1, PGM3, PGRMC1, PGRMC2, PHACTR4, PHB2, PHC3, PHF10, PHF12, PHF2, PHF23, PHF3, PHF6, PHF8, PHIP, PHLDA2, PHLDB1, PHLDB2, PHRF1, PI4K2A, PI4KA, PIAS1, PIEZO1, PIK3C2B, PIP4P1, PIP4P2, PJA1, PKD2, PKM, PKMYT1, PKN2, PKP4, PLD1, PLEC, PLEKHA4, PLEKHA5, PLEKHF2, PLEKHG3, PLEKHM3, PLPP2, PLPP6, PLXDC2, PLXNB1, PML, PNISR, PNKP, PNMA8A, PNN, PNPLA2, PNPLA6, POGZ, POLA1, POLD3, POLDIP3, POLE4, POLR1F, POLR1G, POLR2A, POLR3E, POM121C, POP1, POU2F1, PPA2, PPAN, PPFIA1, PPFIBP1, PPHLN1, PPIG, PPIP5K2, PPM1G, PPM1K, PPME1, PPP1CB, PPP1R10, PPP1R12A, PPP1R12C, PPP1R13L, PPP1R16A, PPP1R18, PPP1R1C, PPP1R35, PPP1R9A, PPP1R9B, PPP4R2, PPP4R3A, PRAG1, PRCC, PRDM2, PRKAB1, PRKAB2, PRKACA, PRKAR1A, PRKAR1B, PRKAR2A, PRKAR2B, PRKCA, PRKCB, PRKCD, PRKCI, PRKD1, PRKDC, PRKRA, PROB1, PRP4K, PRPF3, PRPF38A, PRPF38B, PRPF40B, PRPSAP2, PRR12, PRRC2A, PRRC2B, PRRC2C, PSD3, PSEN1, PSMA3, PSMD1, PSMD2, PSME2, PTBP1, PTBP3, PTDSS1, PTDSS2, PTK7, PTMA, PTMS, PTOV1, PTPN1, PTPN12, PTPN13, PTPN14, PTPN21, PTPRK, PTPRU, PUM1, PUM2, PURA, PURB, PUSL1, PVR, PWP1, PWWP2A, PXN, PYGO2, QRICH1, RAB11FIP1, RAB11FIP2, RAB11FIP5, RAB12, RAB13, RAB18, RAB27A, RAB8A, RACGAP1, RAD23B, RAD54L2, RAF1, RAI1, RAI14, RALBP1, RALGAPA1, RALGAPB, RALGPS2, RALY, RAMAC, RANBP10, RANBP2, RANBP3, RANBP9, RANGAP1, RAPGEF3, RAPH1, RASAL2, RAVER1, RB1, RB1CC1, RBBP6, RBBP8, RBL2, RBM10, RBM12, RBM12B, RBM14, RBM15, RBM15B, RBM17, RBM20, RBM23, RBM25, RBM26, RBM27, RBM33, RBM34, RBM39, RBM4, RBM5, RBM6, RBM8A, RBMS1, RBMS2, RBMS3, RBMX, RBMX2, RBMXL1, RCC1, RCHY1, RCOR1, RCOR3, RECQL4, RECQL5, REEP4, REPS1, RERE, RETREG2, RETREG3, REXO1, REXO4, RFC1, RFFL, RFTN1, RFX1, RFX5, RHBDF1, RHBDF2, RHOBTB3, RIC8A, RIF1, RING1, RLF, RLIM, RMDN3, RNASEH1, RNF11, RNF139, RNF19A, RNF20, RNF31, RNPC3, RNPEP, RNPS1, ROBO1, ROCK2, RP1L1, RPL12, RPL13, RPL14, RPL18A, RPL23A, RPL30, RPL4, RPLP2, RPP30, RPRD1A, RPRD1B, RPRD2, RPS2, RPS27, RPS29, RPS3, RPS6, RPS6KA1, RPS6KA3, RPS6KA4, RPTOR, RPUSD2, RRAGB, RRAGC, RRAS2, RRBP1, RRP15, RRP1B, RRP8, RSBN1L, RSF1, RSL1D1, RSRC2, RTN3, RTN4, RUNX1, RUNX1T1, RUNX3, S100A13, SACK1H, SAFB, SAFB2, SAMD1, SAMD11, SAMD4B, SAMHD1, SAP130, SART3, SCAF1, SCAF11, SCAF4, SCAF8, SCAMP3, SCAP, SCARF2, SCEL, SCFD1, SCML2, SCNM1, SCRIB, SDAD1, SDC2, SDE2, SDK2, SEC16A, SEC22B, SEC23A, SEC31A, SEC61B, SELENON, SEMA4B, SENP1, SENP2, SENP3, SERBP1, SERINC1, SET, SETD1A, SETD1B, SETD2, SETDB1, SETX, SF1, SF3B1, SF3B2, SFSWAP, SGPL1, SGPP1, SGTA, SH2B1, SH3BP4, SH3GL1, SH3PXD2A, SHC1, SHOX, SHROOM2, SHROOM3, SIN3A, SIPA1, SIPA1L1, SIPA1L2, SIPA1L3, SIRT1, SIRT6, SKP1, SLAIN2, SLBP, SLC12A7, SLC15A4, SLC16A1, SLC16A2, SLC16A3, SLC17A5, SLC1A5, SLC20A1, SLC22A17, SLC25A11, SLC25A46, SLC26A11, SLC26A2, SLC2A13, SLC30A1, SLC30A6, SLC35B2, SLC35G2, SLC35H1, SLC39A14, SLC39A6, SLC4A1AP, SLC4A2, SLC4A7, SLC7A6, SLC8A1, SLC9A1, SLCO4A1, SLIRP, SLK, SLTM, SLU7, SLX4, SLX4IP, SMARCA2, SMARCA4, SMARCA5, SMARCAD1, SMARCAL1, SMARCC1, SMARCC2, SMC1A, SMC3, SMC4, SMC5, SMG9, SMN1, SMPD4, SNAP23, SNAPIN, SND1, SNIP1, SNRNP200, SNRNP70, SNRPF, SNTB2, SNW1, SNX16, SOCS7, SON, SORBS2, SORBS3, SP1, SP100, SP110, SP4, SPAG1, SPAG9, SPATS2L, SPECC1, SPECC1L, SPEN, SPINDOC, SPIRE1, SPRED1, SPRED2, SPRY4, SPTAN1, SPTBN1, SQSTM1, SRCAP, SRCIN1, SREK1, SRF, SRFBP1, SRP72, SRPK2, SRRM1, SRRM2, SRRT, SRSF1, SRSF10, SRSF11, SRSF12, SRSF2, SRSF3, SRSF4, SRSF5, SRSF6, SRSF7, SRSF9, SSB, SSH1, SSH3, SSR1, SSR3, SSRP1, STARD3NL, STAT1, STAT3, STAU1, STBD1, STIM1, STIM2, STIP1, STK11IP, STK17A, STK3, STMN1, STOML2, STON1, STRIP1, STRN3, STRN4, STT3B, STUB1, STX12, STX18, STX4, STX7, STXBP5, SUB1, SUCO, SUDS3, SUMO1, SUMO3, SUN2, SUPT5H, SUPT6H, SURF6, SVIL, SYAP1, SYDE2, SYMPK, SYNE1, SYNE2, SYNJ1, SYNM, SYNPO, SYNRG, SYTL1, SYVN1, SZRD1, TACC3, TADA3, TAF12, TAF3, TAF6, TALDO1, TANC1, TAOK1, TASOR, TASOR2, TBC1D10B, TBC1D15, TBC1D22A, TBC1D24, TBC1D5, TBX3, TCEA1, TCEAL3, TCEAL4, TCF12, TCF20, TCF3, TCOF1, TEAD2, TENT4B, TERF1, TERF2, TERF2IP, TES, TEX2, TFAM, TFAP4, TFPT, TFRC, THOC2, THRAP3, THUMPD1, TIMELESS, TIMM8A, TJAP1, TJP1, TJP2, TK1, TLE1, TLE3, TLE4, TLK1, TLK2, TLN2, TMC8, TMCC2, TMEM131, TMEM163, TMEM184B, TMEM201, TMEM209, TMEM214, TMEM230, TMEM233, TMEM237, TMEM245, TMEM40, TMEM9, TMEM94, TMF1, TMPO, TMUB1, TMX1, TMX2, TNIK, TNRC18, TNRC6B, TNS1, TNS2, TNS3, TOE1, TOM1, TOM1L2, TOMM22, TOMM70, TOP1, TOP2A, TOP2B, TOPORS, TOR1AIP1, TP53BP1, TP53I11, TP53RK, TPD52, TPD52L2, TPI1, TPR, TPRN, TPX2, TRA2A, TRA2B, TRAF3IP3, TRAFD1, TRAM1, TRAPPC14, TRERF1, TREX1, TRIM11, TRIM24, TRIM25, TRIM28, TRIM3, TRIM33, TRIM56, TRIOBP, TRIP10, TRIP11, TRIP12, TRMT1, TRMT2A, TRPM7, TRPS1, TSHZ3, TSLIG2, TSPYL2, TSSC4, TTC33, TTC7A, TTC7B, TTC8, TTLL12, TTYH3, TXLNA, U2AF2, U2SURP, UBA1, UBAP2L, UBE2E1, UBE2J1, UBE4B, UBN1, UBQLN4, UBR4, UBR5, UBTF, UBXN7, UCKL1, UFD1, UFL1, UHRF2, UIMC1, UNC93B1, UNK, UPF1, UQCRC1, USB1, USF1, USO1, USP10, USP11, USP16, USP20, USP24, USP28, USP36, USP39, USP42, USP6NL, USP7, USP8, UTP18, UTP20, VAMP3, VAPB, VCL, VCPIP1, VDAC1, VDAC2, VGLL4, VIM, VIRMA, VPS13B, WAC, WAPL, WBP11, WDHD1, WDR11, WDR20, WDR26, WDR3, WDR33, WDR4, WDR43, WDR44, WDR59, WDR70, WDR77, WDR91, WDTC1, WFS1, WIPI2, WIZ, WNK1, WRAP53, WRNIP1, WTAP, WTIP, WWP2, WWTR1, XPC, XPO4, XPR1, XRCC1, XRCC6, XRN2, YAF2, YAP1, YBX1, YEATS2, YIF1B, YLPM1, YRDC, YTHDC1, YTHDC2, ZAN, ZBTB17, ZBTB20, ZBTB21, ZBTB44, ZBTB48, ZBTB7A, ZC3H11A, ZC3H13, ZC3H14, ZC3H18, ZC3H3, ZC3H4, ZC3H8, ZC3HAV1, ZC3HAV1L, ZC3HC1, ZCCHC24, ZCCHC8, ZDHHC18, ZDHHC5, ZDHHC8, ZEB1, ZFAND5, ZFC3H1, ZFHX3, ZFP36L1, ZFP90, ZFR, ZFYVE26, ZHX2, ZHX3, ZKSCAN1, ZKSCAN8, ZMYM2, ZMYM3, ZMYM4, ZMYND11, ZMYND8, ZNF106, ZNF148, ZNF217, ZNF219, ZNF276, ZNF280C, ZNF281, ZNF316, ZNF318, ZNF326, ZNF34, ZNF362, ZNF446, ZNF460, ZNF462, ZNF512B, ZNF516, ZNF579, ZNF580, ZNF592, ZNF608, ZNF609, ZNF624, ZNF629, ZNF638, ZNF639, ZNF652, ZNF668, ZNF672, ZNF687, ZNF700, ZNF740, ZNF768, ZNHIT6, ZNRF2, ZRANB2, ZRSR2, ZSCAN18, ZYX, ZZZ3
Column: elife-69521-supp2.xlsx-ML1PRKAR1A-phospho-Gene_names
Caption: phosphorylation on T58, T62, or the putative PKA site S281 (Padmanabhan et al., 2013; **Supplementary file 2**)  Individual phosphoproteomic, phosfate, and multiplex inhibitor beads (MIBs) datasets

Genes (133): AKT1, AKT2, AKT3, ARAF, ATM, ATR, AURKA, AURKB, BRAF, BRSK1, CAMK1, CAMK2A, CAMK2B, CAMK2D, CAMK4, CDC7, CDK1, CDK16, CDK19, CDK2, CDK3, CDK4, CDK5, CDK6, CDK7, CDK9, CHEK1, CHEK2, CHUK, CILK1, CLK1, CSNK1D, CSNK2A1, CSNK2A2, CSNK2B, DAPK1, DYRK1A, DYRK2, DYRK3, EEF2K, EIF2AK2, ERBB2, GSK3A, GSK3B, GTF2F1, HIPK2, IKBKB, IRAK1, LATS1, LATS2, LIMK1, LIMK2, MAP2K3, MAP2K4, MAP2K6, MAP3K10, MAP3K5, MAP3K6, MAP3K7, MAP3K8, MAPK1, MAPK11, MAPK12, MAPK13, MAPK14, MAPK15, MAPK3, MAPK6, MAPK7, MAPK8, MAPK9, MAPKAPK2, MARK2, MARK3, MELK, MTOR, NEK2, NEK6, NLK, NUAK1, PAK1, PAK4, PDGFRA, PDGFRB, PDK1, PDK2, PDK3, PDK4, PDPK1, PKMYT1, PKN1, PKN3, PLK1, PLK2, PLK3, PNCK, PRKAA1, PRKACA, PRKCA, PRKCB, PRKCD, PRKCE, PRKCH, PRKCI, PRKCQ, PRKCZ, PRKD1, PRKD2, PRKD3, PRKDC, PRKG1, PRKG2, RAF1, RET, RIPK3, ROCK1, RPS6KA1, RPS6KA3, RPS6KB1, RPS6KB2, SGK1, SMG1, SRC, STK11, STK3, STK38, STK38L, TTK, UHMK1, ULK1, VRK1, VRK2, WEE1
Column: elife-69521-supp2.xlsx-639VPRKACAphosfate-kinase
Caption: phosphorylation on T58, T62, or the putative PKA site S281 (Padmanabhan et al., 2013; **Supplementary file 2**)  Individual phosphoproteomic, phosfate, and multiplex inhibitor beads (MIBs) datasets

Genes (165): AKT1, AKT2, AKT3, ALK, ARAF, ATM, ATR, AURKA, AURKB, BRAF, BRSK1, BRSK2, BUB1, CAMK1, CAMK2A, CAMK2B, CAMK2D, CAMK4, CDC7, CDK1, CDK16, CDK19, CDK2, CDK20, CDK3, CDK4, CDK5, CDK6, CDK7, CDK8, CDK9, CHEK1, CHEK2, CHUK, CILK1, CLK1, CSNK1A1, CSNK1D, CSNK1E, CSNK2A1, CSNK2A2, CSNK2B, DAPK1, DAPK3, DYRK1A, DYRK1B, DYRK2, DYRK3, EEF2K, ERBB2, FER, GSK3A, GSK3B, GTF2F1, HIPK2, IKBKB, ILK, IRAK1, JAK2, LATS1, LATS2, LIMK1, LIMK2, LMTK2, MAP2K1, MAP2K2, MAP2K3, MAP2K4, MAP2K6, MAP2K7, MAP3K1, MAP3K10, MAP3K12, MAP3K5, MAP3K6, MAP3K7, MAP3K8, MAPK1, MAPK10, MAPK11, MAPK13, MAPK14, MAPK15, MAPK3, MAPK6, MAPK7, MAPK8, MAPK9, MAPKAPK2, MARK2, MARK3, MELK, MKNK1, MOS, MTOR, MYLK, NEK2, NEK6, NEK9, NLK, NUAK1, PAK1, PAK2, PAK4, PDK1, PDK2, PDK3, PDK4, PDPK1, PIM1, PKM, PKMYT1, PKN1, PKN3, PLK1, PLK2, PLK3, PNCK, PRKAA1, PRKAA2, PRKACA, PRKCA, PRKCB, PRKCD, PRKCE, PRKCG, PRKCH, PRKCI, PRKCQ, PRKCZ, PRKD1, PRKD2, PRKD3, PRKDC, PRKG1, PRKG2, RAF1, RET, RIPK3, ROCK1, RPS6KA1, RPS6KA3, RPS6KB1, RPS6KB2, SGK1, SGK3, SMG1, SRC, STK11, STK25, STK3, STK38, STK38L, STK39, TAF1, TBK1, TLK1, TRPM7, TTK, UHMK1, ULK1, VRK1, VRK2, WEE1, WNK2
Column: elife-69521-supp2.xlsx-639VPRKAR1Aphosfate-kinase
Caption: phosphorylation on T58, T62, or the putative PKA site S281 (Padmanabhan et al., 2013; **Supplementary file 2**)  Individual phosphoproteomic, phosfate, and multiplex inhibitor beads (MIBs) datasets

Genes (149): AAK1, AKT1, AKT2, AKT3, ARAF, ATM, ATR, AURKA, AURKB, BRAF, BRSK1, BRSK2, BUB1, CAMK1, CAMK2A, CAMK2B, CAMK2D, CAMK4, CDC7, CDK1, CDK14, CDK16, CDK19, CDK2, CDK3, CDK4, CDK5, CDK6, CDK7, CDK9, CHEK1, CHEK2, CHUK, CLK1, CSNK1A1, CSNK1D, CSNK2A1, CSNK2A2, CSNK2B, DAPK1, DYRK1A, DYRK2, DYRK3, EEF2K, EIF2AK2, ERBB2, GSK3A, GSK3B, GTF2F1, HIPK2, IKBKE, IRAK1, JAK2, LATS1, LATS2, LIMK1, LIMK2, LMTK2, MAP2K1, MAP2K2, MAP2K7, MAP3K1, MAP3K10, MAP3K7, MAP3K8, MAPK1, MAPK11, MAPK12, MAPK13, MAPK14, MAPK15, MAPK3, MAPK6, MAPK7, MAPK8, MAPK9, MAPKAPK2, MAPKAPK5, MARK2, MELK, MKNK1, MKNK2, MOS, MTOR, NEK2, NEK6, NLK, NUAK1, PAK1, PAK2, PAK4, PAK5, PDK1, PDK2, PDK3, PDK4, PDPK1, PIM1, PKMYT1, PKN1, PKN3, PLK1, PLK2, PLK3, PNCK, PRKAA1, PRKAA2, PRKACA, PRKCA, PRKCB, PRKCD, PRKCE, PRKCG, PRKCH, PRKCI, PRKCQ, PRKCZ, PRKD1, PRKD2, PRKD3, PRKDC, PRKG1, PRKG2, RAF1, RET, ROCK1, ROCK2, RPS6KA1, RPS6KA3, RPS6KA5, RPS6KB1, RPS6KB2, SGK1, SGK3, SRC, STK11, STK25, STK3, STK38, STK38L, STK39, TAF1, TRPM7, TTK, UHMK1, ULK1, VRK1, VRK2, WEE1
Column: elife-69521-supp2.xlsx-Colo741PRKACAphosfate-kinase
Caption: phosphorylation on T58, T62, or the putative PKA site S281 (Padmanabhan et al., 2013; **Supplementary file 2**)  Individual phosphoproteomic, phosfate, and multiplex inhibitor beads (MIBs) datasets

Genes (104): AKT1, AKT2, ARAF, ATM, ATR, AURKA, AURKB, BRAF, CAMK1, CAMK2A, CAMK2B, CAMK2D, CAMK4, CDC7, CDK1, CDK16, CDK2, CDK3, CDK4, CDK5, CDK6, CDK7, CHEK1, CHEK2, CHUK, CLK1, CSNK1A1, CSNK1D, CSNK2A1, DYRK1A, DYRK2, DYRK3, EEF2K, ERBB2, GSK3A, GSK3B, GTF2F1, IKBKE, LATS1, LATS2, LIMK1, LIMK2, MAP3K7, MAP3K8, MAPK1, MAPK13, MAPK14, MAPK15, MAPK3, MAPK6, MAPK8, MAPK9, MAPKAPK2, MARK2, MKNK1, MKNK2, MOS, MTOR, NUAK1, PAK1, PBK, PDK1, PDK2, PDK3, PDK4, PDPK1, PKMYT1, PLK1, PLK3, PNCK, PRKAA1, PRKAA2, PRKACA, PRKCA, PRKCB, PRKCD, PRKCE, PRKCG, PRKCH, PRKCI, PRKCQ, PRKCZ, PRKD1, PRKD2, PRKDC, PRKG1, PRKG2, RAF1, ROCK1, ROCK2, RPS6KA1, RPS6KA3, RPS6KA5, RPS6KB1, RPS6KB2, SGK1, SRC, SRPK1, STK3, STK38, STK38L, UHMK1, VRK1, WEE1
Column: elife-69521-supp2.xlsx-ML1PRKACAphosfate-kinase
Caption: phosphorylation on T58, T62, or the putative PKA site S281 (Padmanabhan et al., 2013; **Supplementary file 2**)  Individual phosphoproteomic, phosfate, and multiplex inhibitor beads (MIBs) datasets

Genes (109): AKT1, AKT2, ATM, ATR, AURKB, CAMK1, CAMK2A, CAMK2B, CAMK2D, CAMK4, CDC7, CDK1, CDK16, CDK2, CDK20, CDK3, CDK4, CDK5, CDK6, CDK7, CDK9, CHEK1, CHEK2, CLK1, CLK2, CSNK1A1, CSNK2A1, CSNK2A2, DYRK1A, DYRK1B, DYRK2, GSK3A, GSK3B, HIPK2, IRAK1, LATS1, LATS2, LIMK1, LIMK2, MAP2K1, MAP3K10, MAP3K8, MAPK1, MAPK10, MAPK11, MAPK13, MAPK14, MAPK15, MAPK3, MAPK7, MAPK8, MAPK9, MAPKAPK2, MARK2, MKNK1, MKNK2, MOS, MTOR, NEK2, NEK6, NLK, PAK1, PAK2, PAK4, PDK1, PDK2, PDK3, PDK4, PDPK1, PKMYT1, PLK1, PLK2, PLK3, PNCK, PRKAA1, PRKAA2, PRKACA, PRKCA, PRKCB, PRKCD, PRKCE, PRKCI, PRKCQ, PRKCZ, PRKD1, PRKD2, PRKDC, PRKG1, PRKG2, RAF1, ROCK1, ROCK2, RPS6KA1, RPS6KA3, RPS6KA5, RPS6KB1, RPS6KB2, SGK1, SMG1, SRC, STK25, STK3, STK38, STK38L, STK39, TRPM7, UHMK1, VRK1, VRK2
Column: elife-69521-supp2.xlsx-ML1PRKAR1Aphosfate-kinase
Caption: phosphorylation on T58, T62, or the putative PKA site S281 (Padmanabhan et al., 2013; **Supplementary file 2**)  Individual phosphoproteomic, phosfate, and multiplex inhibitor beads (MIBs) datasets

Paper: PMC9925115
